Gene lists read by software from the paper's tables and supplementary files (Rummagene). Names were converted to human gene symbols, whatever the organism studied; row order is not kept.

Genes (11): CYP2B6, CYP2C19, CYP2C9, CYP2D6, CYP3A5, HLA-A, HLA-B, NUDT15, SLCO1B1, TPMT, VKORC1
Column: fphar-12-636650.nxml--Gene
Caption: the FDA (Food and Drug Administration, 2017), representing a total of 97 gene-drug pairs (**Table 1**)  Gene and drugs with pharmacogenomic-based prescribing guidelines that are supported by Sequence2ScriptCYP2B6CYP2C19CYP2C9CYP2D6CYP3A5HLA-AHLA-BNUDT15SLCO1B1TPMTVKORC1

Paper: PMC8015939
